Gene lists read by software from the paper's tables and supplementary files (Rummagene). Names were converted to human gene symbols, whatever the organism studied; row order is not kept.

Genes (2055): CMKLR1, SEPTIN4, INHBE, CDH6, TNFRSF14, MEIS1, FLNB, XAF1, FAM110B, NPTX2, RAB3D, CHRDL2, GADD45B, NT5M, LIN7A, AIF1L, EVI2A, TCN2, FN3K, SPMIP4, FOS, BAALC, FGF2, RNF144B, CAPN2, SPINT2, HECW1, CDH11, NID1, PLAAT4, CAPN5, MSC, MLLT1, MAML1, WASF2, HCFC1, PTH1R, SLC35F3, SAMD14, SAMD4B, SYT17, ADAMTS1, ANTXR2, CCDC69, PSD, ZNG1F, SETD1B, TENT5B, ARFGEF3, MERTK, DPT, CSGALNACT1, ZDHHC22, PROSER2, SLC12A7, GNL3, PEG10, TMEM158, TENM4, GCNT4, TMEM140, ADRA2B, ARHGEF6, SERTAD4, SOS1, CREG2, PBDC1, SLC24A3, ITGA6, SLC6A16, DLX4, PODNL1, MPP4, PIK3R1, COL5A3, BGN, SOX4, SCN9A, ERMN, CFAP221, SHD, BCL6, STXBP1, IL22RA1, GNG12, COL6A3, QPRT, PIERCE2, SPINT1, RTL3, ZNF517, LRFN1, NXPH4, ELK4, ELFN1, PDK3, PRKACA, PTGIR, LGALS4, WFIKKN1, LYAR, KCNE4, MCOLN2, MT-CO2, TGFB3, PIK3R2, FHDC1, SLC16A2, RBPMS2, HGF, OSBPL5, DMKN, LMO7, HNRNPA3, EIF3C, EPB41L4B, ZBED3, AJAP1, SYNJ1, RHOJ, PGPEP1, NCALD, IMMP2L, MSI1, FDCSP, SULT4A1, STAC2, RAVER1, HKDC1, HEYL, ACP5, ANOS1, FAM216B, ATP8B1, COLEC12, UCP2, TP53INP2, CLDN14, DMBX1, TNS2, DLC1, PLD3, KIAA1614, LRFN3, RASGRF2, TRAPPC6A, ZNF486, LURAP1L, AMIGO2, NABP1, H6PD, C7orf57, RBM43, HSF1, LSAMP, BRD3, GTF2H2C, TERT, P4HA1, C5orf46, IL12A, ZG16B, KREMEN1, IL1B, ADAMTS2, RAMP2, IFI16, MAL2, AQP3, B4GALNT1, GPR153, FOXJ1, STX1B, SLC17A7, BEX1, GALNT16, NLRP10, SLC12A8, KIAA0319, COL3A1, KRT80, GADD45A, NKX2-3, NHSL2, GOLGA8A, VSTM2L, AXL, GABRD, TLE6, CDKN1C, NOTCH3, NKAIN4, SYNGR1, ANKRD65, CBL, POLQ, LYPD3, BDKRB2, SLC49A3, PDE3A, PLEKHG4B, PRDM8, IDI2, FSTL3, SSH2, ADCY5, IL3RA, IDO1, PCSK6, FAM107B, CNN1, ARRDC4, NCKAP5, PVR, GLIPR1, TFPI, FOXD2, PLAC8, CADM1, BMPR2, C14orf132, GNG2, VGLL4, PDE4A, GLIS1, GRID1, PHLDB2, TTC28, ZMYM3, KCNH3, BCAR3, SLC7A5, MYORG, PDCD1LG2, GHDC, ZFP36L2, PCDHGA1, DCHS1, CHSY3, TMEM151B, KBTBD8, TMEM184A, FUNDC2, CCDC85C, ARID1A, PEAK1, IFITM3, APOL1, GLI2, CCDC191, DHDH, PCBD1, RRAS2, POLR1E, SMS, USF3, NTN4, PRICKLE2, LEFTY1, PLPP7, C5AR1, GUCY1A2, CSDC2, CACNA1G, FRS3, TFR2, ROBO4, SATL1, HAPLN3, ZNF423, CYP51A1, GPR156, HEG1, AQP4, ANXA10, RASSF4, ARRB2, RAB11B, PTPN12, KRT3, MYOM2, CACNB3, VAV3, ADAMTS6, ADGRA2, ALX4, RADIL, TNFRSF1A, TLR3, POLR3C, GRIP1, CRACR2A, KDM6B, TXNDC16, SKOR1, CCBE1, MT-ND6, CPA4, GPAA1, TKT, ADRA1D, PIK3R5, FAM131B, KRT17, MAP4K1, CABS1, S1PR5, SLC29A2, SIDT2, CACNA2D3, PDS5B, C4B, ADRA2C, PNRC1, C11orf21, EBF4, RARRES2, FBLN1, APOL4, PRKAR2B, KLF15, ADGRL1, ADAMTS12, NOCT, RAG1, ACLY, ABCG4, BCL9L, STEAP4, SERPINE1, PKDREJ, GLT8D2, ARG2, SEZ6L2, PTPN13, CNTFR, SH3PXD2A, MUC1, SLC4A4, NPTX1, SULT2B1, G6PD, PAK3, BICRA, HSD17B14, PTP4A3, SPTBN4, JPH3, MRPS24, NWD1, ZNF469, PCOLCE2, C11orf96, FAT3, ATF6B, SLCO2A1, EMILIN1, THSD1, RAB7A, GBP2, KRT7, RPS10, PPP1R14B, HHIP, MDFI, SMG7, SCAMP4, FMO3, CYS1, TMEM82, NME1-NME2, PER3, ACTMAP, CADM3, GOLGA7B, DENND5B, BCL2L11, PGAP3, SMAD1, CDH9, ANO1, STC2, PCED1B, HMCN1, EFNA3, TRPV4, PIP5K1C, VEGFA, MLXIP, SRCAP, PINK1, SH2B2, DLL1, TRIM27, HDAC6, PTPRQ, NRG1, PRRT2, PLXDC1, FAIM, TRIM22, PDK1, DAB2IP, PLK2, IFI44, KCNAB2, IVL, ATP7A, LARGE1, SOX17, ITPKB, EPHB3, TMEM198, WNT7B, PIANP, SSBP3, PKIA, B4GALT1, TNFAIP3, ZBTB42, NT5C1A, KRT86, WSCD1, SCHIP1, AUNIP, RNF26, BIRC3, FOXO1, CASP2, MR1, DRC12, CA11, MEF2D, VLDLR, CASP1, MEI4, TMEM26, LOX, MKX, DACT3, VANGL2, CDKN2C, ADAMTS5, CD44, DNAJC22, SRGN, CDON, MAG, OLR1, TTYH3, PSMB10, THRA, FOXRED2, MAST3, S1PR2, LTBP2, SLC25A23, ETV1, ZNF490, POTEC, FGFR4, STING1, MEDAG, IGSF23, STK17A, PALMD, PEDS1, SCD, RGMA, NUP210L, CD177, DHRS2, ANKRD30B, GAS1, CRISPLD2, TMEFF2, TSC22D3, PDE4B, GALNT18, NUP214, DDX47, SAXO2, LMF1, ZMYND15, IQCN, DUSP15, ARHGAP22, RASEF, ARHGDIB, REPS2, ZNF652, SOX9, CNIH2, PLXND1, LHX2, POGZ, KRT83, EMILIN3, C1R, TRIM9, PTGDS, DHX58, SH3BP4, CHST2, MAN1C1, PDGFRL, GAL3ST4, PRRX2, FZD7, RFC2, ITPRID1, CCL7, ZDHHC19, SLC22A3, S100A3, FNDC10, ESM1, TMEM74B, SPRED2, DAXX, UGT3A2, TUBA1C, NOP16, TMEM131, CAMK2N1, IL17RE, MYEF2, SLC9A7, FGFR3, SHISAL1, LINGO1, SNAPC1, HSD11B1, ZNF660, CYP4X1, PRKACB, ANK1, MYOCD, TCF15, GJB2, TAF9B, EPPK1, EDN1, GLI3, EPAS1, APOC1, APOL3, PARP15, TET1, TIPARP, EOLA2, NT5E, PCYT1B, TIMP3, SQOR, VSIG10L, TPP1, ZNF852, TNC, KISS1, PDK4, TIMP2, PBXIP1, EPN1, MTCL2, CISH, VASH1, BMPER, ARID3B, CYBRD1, FMOD, PTPRB, POM121C, STAT6, SLC40A1, WFDC3, SLC6A20, CCDC70, ABCA7, ATP2A3, ABTB2, GNG7, NFIA, HSPA6, TENT5C, KAT2A, CORO2B, NLGN3, LRRC20, OASL, FAIM2, FZD4, ISYNA1, HR, AMOTL2, EID3, PILRB, TMEM40, SALL2, VGLL3, CXCL16, MGP, IL20RA, SDIM1, KANK4, UBE2G2, TEDC1, LIPG, RABGGTB, MBD6, IFI6, SLC22A17, MYO1E, STAT3, MX2, ARHGAP28, SHC2, MED12, WDR31, REEP6, MAP3K15, ATP6V0A4, LRRC2, XYLT1, IQGAP2, OXER1, SLA, PIEZO2, IMPA2, ZBTB46, HCAR1, MEX3A, RAET1L, RARA, PCDHB5, PPP1R1A, RPL22L1, LAMA4, NNMT, CABLES2, KANK1, PLEKHG4, PTPRU, KLF12, FNDC5, TUBA4A, KCNJ4, C1QL1, CREB3L2, RAB41, PSG2, FBXL7, TOX2, NGF, PDK2, ABHD1, SV2A, PSG9, MYCT1, BLID, NFIC, PAQR8, ECH1, CXCL8, SH3GL3, IFI44L, AGT, NCOA1, GIPC3, BCAN, GNA14, IKZF4, HS3ST3A1, SLC35F2, SLC38A7, RAB15, PPARGC1A, IQCJ-SCHIP1, ZFP36L1, GHR, EIF4EBP2, ASS1, HMGA2, RAB32, MYO19, MYH16, MAFK, TMEM52B, RXFP4, NEDD4L, GJA3, SEMA7A, XDH, NRBP2, TUG1, RNPEPL1, OLFML2B, BHLHE40, GPR4, KCNG1, ARID5B, PSG6, PYGO2, CRYBG2, WNT10A, TNFRSF10A, TCHH, CAMK2D, FAM222B, ETV6, IL18R1, RPS19, ACVR1, SP140, MBP, TLE2, SLC9A1, ADAMTS7, BAZ2A, PKNOX2, B3GAT1, DUSP1, ZBTB20, MAGEH1, SLC37A2, FERMT1, IGDCC3, TTLL1, PDE11A, NEFH, LYN, VMO1, EFNA4, PDGFRB, TRANK1, LDLR, PHACTR4, GLA, SH3PXD2B, PPP4R4, L3MBTL4, TNFRSF1B, TGFB2, PLEKHG1, EPS8L2, SQLE, SLIT3, IRX3, MMP19, TAGLN3, NEK7, TMEM86A, GNG4, EEF1A2, COL13A1, NPM3, ZNF503, GAS6, N4BP2L1, GREM1, LRRC32, DNAH7, DNER, PDE1C, LRRC4B, SULF2, ITIH3, POSTN, PLXNA3, LYNX1, SCN4B, NMNAT2, PIK3C2B, IQSEC1, NRK, ACP7, PTPRF, CH25H, COPG2, LHPP, TNS1, LAMP5, IFFO2, SYT16, DISP2, MYH2, MAPK10, FLT3, PAG1, COLEC10, SNAI1, ATP1B1, LDHAL6B, DISP3, DNAH5, GRM2, CPT1C, NEO1, PPP1R14C, EPHA4, DUSP8, C1S, WDR3, ODAPH, ADAM11, CCN1, SLC35A4, SCD5, PPARD, ECM1, IL6, ANK3, PDLIM3, TCF7L2, KAT6B, NOVA1, NACAD, SPTSSA, CYP26B1, NUTM2B, ZNF521, PRICKLE4, CLIP3, NTF4, ADAMTS17, IL17RD, PRRC2C, SLPI, ASAP3, PRMT2IP, DDX21, KHDRBS3, RERG, SAP130, MYPOP, PRELID2, ETV7, NFATC1, CYP1B1, C12orf75, TMEM163, RPP40, SPPL3, CA9, PRKN, ACTA2, APOE, HYI, C2orf81, ADSS1, OAS1, DDX5, FRZB, BRPF3, PRTN3, HOXA7, MMP1, EIF2S2, PSKH1, KLF9, SLC2A10, EBNA1BP2, MT-ATP8, RBP1, SOBP, CBX5, CRIM1, C1QTNF2, STS, NES, SLC16A9, MME, BUD23, NXPH3, SUCNR1, PRRC2A, TNFSF10, FBN3, KIRREL1, IL17RC, NCOA6, EDNRA, SLC26A2, FADS6, EFHD1, RAP1GAP2, MINDY1, ADAMTS16, COL11A2, SNAI2, IFIT1, SIM1, PATL1, DRD2, PCIF1, NPAS2, COL14A1, PHEX, NAV1, NATD1, ARMH4, DMRTA1, SLC2A12, PDE10A, YPEL1, NOS2, SREBF2, TG, CDH5, TGOLN2, SLC52A2, EDA, C3, H2BC21, PRRT3, FRMPD3, PCDHGA8, H1-10, ADAMTSL4, RPS6KL1, DCLK1, WFDC2, CYFIP2, TRIB2, ARSB, CKMT1B, EZR, C16orf86, ICAM1, NAA10, PPP2R2C, HOMER2, HK2, DAP, TMT1A, RHBDL3, TENM2, IDUA, SLC36A1, GDF5, SCUBE1, ANKRD1, CFB, CHST4, HAPLN2, DBP, TMEM53, DKK1, JUNB, TRPC3, TMEM37, OLFML3, EFCC1, PRSS3, NIPBL, TCP1, NR1H3, TECR, SLC30A3, PLEKHH3, KLF13, PDP1, OGFRL1, IL15RA, ZSWIM4, NEFL, PXYLP1, AHR, FOXP4, PECAM1, RP2, MYH9, WDR43, PTPRA, AFAP1L2, BCORL1, SLC6A12, FBLN7, TCF21, LMLN, LIF, TMEM156, ZNF385A, SYPL2, ATF7, FBXO4, STMN3, GALNT3, G6PC3, OLFM1, KCNJ6, C1RL, FN1, OCEL1, CDH23, PDE7B, NIBAN3, PLAG1, INHBB, SEMA3D, CYB5R2, AP1S3, LTBP4, IL2RB, ENPP3, CELF5, ATP8A2, PUM3, NAV3, CYTIP, RAB27B, NCOA2, PCBP1, FMO2, CREBRF, CILP, GDNF, GSE1, JAKMIP1, TMEM59L, YRDC, ANKRD33B, P2RX5, RNF24, SLC27A2, LDHC, A4GALT, IGFBP3, EGF, SCAF4, MYB, HAAO, BLOC1S3, TRABD2B, OVCH2, IFRD2, SLC43A3, RELN, TSPAN9, KNDC1, TMTC1, TNFSF9, NCR3LG1, NOG, ANXA1, EME1, SELENON, ARC, OAS2, BCAM, CCDC88B, GCNT1, CACNA2D2, CCDC9B, CPOX, TEAD2, COL9A2, HPGD, RMDN2, NOTUM, MDK, STAG3, CLCN6, ADAM33, SLC2A1, GRAP2, PRSS12, SLC8A2, DCN, BMP5, MGST2, CACNA2D1, SORL1, TNFRSF12A, IFNAR2, OLFM2, HAS2, KIF17, MYEOV, EXPH5, EPHB2, MAMDC2, PCDHGB7, AJUBA, TNFSF15, MRPL33, ZFP3, SCG5, OBSL1, RESF1, WDR86, C9orf40, GPR3, ANKRD52, TINAGL1, SECTM1, SLC6A4, SAMD4A, HTRA3, CPE, SMIM5, CLU, IL6ST, KLB, TMOD1, SNAI3, ARHGAP10, BNIP3, FKBP7, SBK1, FMN2, MTCL1, SHISA8, IL21R, CIC, IGFBP4, SLC5A3, CREB5, ZIC5, MEGF9, SLC22A4, SCN3A, CACNA1C, MAST1, TMEM127, PLPP1, EHD2, PCDH18, STK26, CCN4, DIO2, ANK2, NMT2, GATA3, GUCY1B1, CPA3, GPC6, PGM2, ACKR1, RARG, VAPB, RHOB, GFRA1, CIMAP1C, CEBPD, SLC29A4, CAV2, MTHFR, SURF4, SH3GL2, SH3RF1, EVI5L, VASH2, STARD4, GAB1, BOC, GTPBP4, MET, TP53I11, EGR2, PLLP, CDK6, CAMK2N2, TTLL3, ZNF608, SEPTIN6, ZAP70, NXPH2, ANTXR1, TCF7L1, EPB41L1, RCAN1, SMTNL1, KRT18, EGLN3, PCDHGA2, PCSK9, ZCCHC14, AK5, SEMA5A, MYD88, AK4, HVCN1, LKAAEAR1, PCDHGA5, CYB5R3, TIE1, MYT1, RTL5, NEURL2, ANXA3, SHANK3, ITGBL1, BASP1, EYS, UPP1, UBQLN2, EEIG1, EGFLAM, C5, PCBP3, RERE, MBD5, PARP9, SOX18, MRTFB, ZDHHC2, SLC7A10, KIF26B, JPH4, MMP11, ANKRD12, SLC25A35, ZNF704, ZFP36, HNMT, ALS2CL, H1-6, LAMA5, TEK, HSPD1, TRHDE, ZNF358, BIRC7, SLC25A10, KCNJ15, FADS1, RARRES1, ABHD4, RIMS3, SYNPO2, DCAF1, CYP4F12, NRSN2, INSIG1, B3GNT9, GBP4, TRIP13, GALNT14, EIF4E3, PER2, RUNX3, IP6K3, PCDH7, BCL6B, HNRNPUL2, RIOX2, HMGCR, NPM1, PALM3, JAM2, CFI, KIAA1958, GSN, ACAT1, LPL, FSTL4, PLAGL2, PSG11, SYT3, TP73, ROS1, IFITM1, CD36, ZEB2, GRIK2, ITGB8, SLC12A6, WDTC1, SNAP25, DTX4, GRPEL1, FAXDC2, GNAS, PLCXD2, GPRC5A, BDNF, TMEM8B, SMURF2, SLC16A13, GLDC, EMP2, MAP3K7CL, METTL25, H1-0, RBM24, JUN, AFAP1L1, EGR3, PTPRO, PFKP, C7, LMTK1, TRIM62, TBC1D30, ACP3, PDGFB, LGI3, NPPB, MCM6, EPHX1, NDUFAF2, PAWR, NYNRIN, BCL3, UNC5C, GAL, CLK2, PKDCC, TPD52, WNT6, FGF1, SEMA6D, RAI1, PLEKHB1, TSPYL4, HIPK2, DRGX, VWA5A, CLSTN2, MAP2, PCDHGB2, MICAL2, MANSC1, OPRL1, ZNF699, SLC25A4, MND1, PKIB, GALR2, LIPH, MAGEB3, CCDC102B, AEN, C3orf52, DHCR24, MAP4, MAP1A, TBX15, FOSL1, KDELR3, LPXN, CYGB, TRPA1, RNF157, STON1, ZNF219, POLG2, UBASH3B, PLD1, EGR1, ARL10, PLEKHA4, TSHZ2, GLI1, KCNAB3, LIFR, DDX43, BBLN, ETS2, PSPN, MARF1, WASHC2A, OTOF, ALDH1A3, PALM, PRICKLE1, TLE3, VAT1L, SPSB4, DAG1, COL1A1, CCDC190, SPTBN5, LCP1, PSG3, KRT16, HESX1, KRT81, C1QL4, CRACD, ZMYND10, ADAMTSL1, MCOLN3, UAP1, STXBP6, GPR88, CARD10, FOXO4, WBP2, SOCS1, MGAT3, CDK18, PRUNE1, EPSTI1, TSPOAP1, PCP4L1, PHC1, NFAT5, RAB42, SMOC1, RRP12, ARHGEF28, C1QTNF1, SEMA4B, SERPINF1, RGS7, ALOX5AP, SDC2, SETBP1, ARHGAP24, RNF112, CDX1, BNC1, SKI, ZNF703, NLGN2, SORCS2, DDX39B, PLCB4, SEMA5B, MYCN, TRIO, ACTBL2, IFITM2, RAB4B, LRRN4, PIK3R3, PRR16, C4A, COXFA4L3, LY6K, ERG28, RASGRP2, NUP210, SVEP1, SSC5D, NPAS3, CREBBP, LRRC56, GPR39, RCOR2, CFAP45, MAFB, NLRP11, TMEM151A, SSBP2, CHST1, SEPTIN3, S100A4, KCNS3, MAP2K6, MAD2L1, SERINC5, PPP1R3G, TARS1, LYPD1, ZNF215, KMT2D, SH3BGRL, TRPS1, GASK1B, UNC5A, FMR1, TP53INP1, SCARF1, KANK2, MSMO1, SPRY1, WWTR1, PLTP, ZCCHC12, ARTN, SLC7A8, PPFIBP2, MEGF6, PADI1, ISM2, H2BC18, UCHL1, KCNC1, CDH4, NR4A3, FGL1, SEMA6B, PTGES, THBD, KLHL24, NIPAL1, IGFBP7, LIME1, SHC3, KCNN1, PCOLCE, SHISA9, F10, RNF144A, PTPRS, SBSPON, GPC2, EFCAB12, SLC45A1, ID4, SLC14A1, DOCK11, SHISA2, CD99L2, FGD3, RGL1, CTNNAL1, HBEGF, PIR, PBX1, MFNG, SETD1A, FGF13, PSG4, WIPF1, GPNMB, HPN, PKP2, LGR4, MYO15B, UBA7, CNFN, ABHD14A, PEX39, ANO2, STAC, ATF3, TEF, ZNF618, SEMA6C, CD55, TSHZ3, FOXJ2, CMBL, CDS1, MB, FAM13C, PDPK1, IFIT2, RAP1GAP, AMTN, CLUL1, HERC3, SRRM2, CHTF18, GSTM1, DLGAP4, POU6F1, NAB2, PROS1, ELF3, MRAP2, PRR5L, CYB5R5, CD7, CD163L1, HSD11B1L, RAB30, WNT5B, TGFBR3, PGAM1, ORC6, SLC38A12, AGAP2, SMTNL2, ARL6IP4, PRRT4, EHD4, PCDHGA7, BRWD3, ALDH1B1, WHRN, ZNF362, ALCAM, RHBG, DOP1B, EMID1, SLC47A1, NPTXR, ODC1, ARHGAP5, C3orf80, ITGA11, TLL1, FTO, GDF6, ZNF687, TXK, NFE2L3, PODN, CSF1, TLR2, HCN4, C20orf96, IL34, SCNN1A, ABLIM3, HPCAL1, LRP1, SLAMF7, UNC5B, CCND1, GALC, BCL9, MAGED4B, ASIC1, FBLL1, ZNF609, DENND6B, TPPP3, PLXNB2, BACH2, NFATC4, PAPPA2, EEFSEC, FLNC, IPO4, ZNF384, ADORA1, FAM25C, NALCN, OTUD6B, ASH1L, SYNE2, SOX12, WSCD2, MMD, DPF3, SELENBP1, ABTB1, WWC2, VCAN, CBLN3, CDC42EP4, NRIP3, TNS3, THAP8, RTL8B, TNFAIP6, AOAH, MKI67, ZNF805, BTN3A3, SSTR4, ITM2B, HDAC9, COL9A3, DENND3, SPRY3, SCN1B, SYNC, RGS9BP, CLSTN3, RTN4R, CWC15, EP300, F3, PHYH, ENO4, JCAD, PDYN, LSP1, SLCO3A1, RMI1, NHSL3, EBF1, CD274, GAA, PRELID3A, IGSF10, DAND5, NAPA, TTC6, ANKH, PCSK1, SFT2D2, ENPP2, MAMSTR, RRAD, KHSRP, DOCK6, ACKR3, ZMAT4, TMEM221, SIX5, ITGB4, EIF4G3, CLCN5, TMEM119, ITGB2, ARK2C, INPP4B, HEY1, PLXDC2, MTCL3, FOXS1, GPATCH8, WNK1, ADTRP, PTCHD4, ZKSCAN8, CAND2, INHBA, ENPP4, CNTNAP3B, RTL8A, TMEM150C, SOCS3, FAM216A, TRIM71, RIMS4, VWA1, ADAM9, KCNJ10, ADM, MOB3A, AOX1, LCLAT1, CTDSP2, KCNK5, IGSF9, KCND1, CYP4V2, ADGRG2, ADAMTS4, VEPH1, SLC15A3, FAM20C, ADM2, DTX1, HTRA1, GCK, ANPEP, CHRDL1, AMIGO1, FCGRT, APLP1, CMPK2, DEPP1, FGF12, IER5L, TMEM132B, QSER1, LUM, PPL, KRT79, STX11, DTX3L, FAM117B, ZNF865, DTNA, MGLL, ZSWIM1, TBC1D8B, SMIM14, CACNG6, PCDHGC3, BICRAL, ABCC6, DRAP1, CCL2, FREM1, BRME1, MCAM, UBXN7, FZD8, CCL11, CRABP1, CELSR2, CACNA1H, FAH, INSYN1, FBXO32, SPNS2, SP2, RPL17, FGF14, GFRA3, S1PR3, AARSD1, AATF, SYT7, PDE4D, TLCD3B, IL11, SH3TC2, TAF1D, SIRPG, NFIX, DRAXIN, RIMOC1, QSOX1, KLC3, RNF182, PPA1, DNM1, GUCY1A1, MPP3, PPM1L, ST6GAL2, FXYD6, NHLRC4, MN1, USP49, ALPP, PRDM1, NFATC2, FASN, CYP27A1, ART5, MEIS3, CADPS2, MXRA5, ENOX1, CASTOR1, LDLRAD4, CPAMD8, PER1, SKIDA1, FRMD6, CRLF1, PRAG1, COL2A1, EFNB3, NOPCHAP1, ZNF585A, ALAD, CDH3, PTGFR, IFRD1, TET2, NRXN2, SERPINB7, MISP, SERPINB2, TTC21A, OLFML2A, SOCS2, ASL, ID2, CCND2, TUBB4A, ABTB3, PTHLH, ESR2, ANGPTL2, PLEKHG2, LGALS3, PLCD1, DNAH11, HIVEP3, SULT1A1, NLN, MIDN, PDCD2L, RAB5B, FRY, ENTPD2, LACTB, IFNE, THBS1, TRPM2, PSG5, CTSA, EFNA2, PCDHGA10, MT1F, CLEC18B, LHFPL2, POLR1G, MYOF, COLGALT2, PANX2, ATOH8, HSPB8, ABCG2, FADS2, ST6GALNAC5, PMEL, LRRK2, PLSCR4, IFIT3, MTSS1, ECEL1, RPRD2, IL7R, SLC35E2B, TNFRSF21, ACSL5, SEC63, MYADM, BACE1, DCAF7, WFDC13, DNAJC15, BEND4, USH1G, DAW1, ZNF318, ZMIZ1, LRRC7, NOC3L, HAVCR2, PRR12, PACS1, PCDHGA11, SH2D5, FILIP1, PTPN23, ABCA10, PDGFRA, PSG7, EPHA2, TGFB1, NTRK3, TIMP1, ERG, FAM78A, CPXM1, MFAP4, PLIN4, SPATA6, KCNQ5, DNAI4, SAMD11, PLPP3, TP63, ERC1, SUSD6, IL1R1, PRKAG2, LHX9, SLC7A11, ZCCHC24, CXCL12, TENM3, AGTPBP1, MOK, TUFT1, FZD1, MPV17L, CXXC5, CFAP91, NRTN, HMGCS1, C1QBP, YPEL3, FPR1, ATXN1L, BMF, MAML2, PSG1, CHRNA9, CAMK2B, SLC38A3, ROBO1, CD14, TAPBP, FBLN2, LAG3, POLR3G, ORAI3, SH3RF2, SULF1, TTC27, DLEU7, NEGR1, GGT5, MPPE1, SDC3, ADNP, TAMALIN, C12orf60, LRRCC1, WIZ, EPB41L3, MAPK1IP1L, FJX1, OSMR, PLCD4, CXCL6, R3HDM2, SERPINE2, DNAI1, NPR3, RANBP3L, RGPD6, TCAP, GIMAP2, ASNS, EP400, MMP2, FAM222A, NF1, PAOX, POP1, CHML, MYPN, GCNT2, CEACAM1, HGSNAT, SPOCD1, SLC27A1, PLPPR3, RFX7, RIMKLA, TMEM121B, LAMC2, MYH15, IL1RAPL1, RNF44, ARHGAP42, REEP1, BSN, STAT2, C1orf115, DENND2B, LRP1B, MAML3, WWC1, HBE1, TOP1, KCNU1, BNC2, MB21D2, DPYD, LMBRD1, TMEM145, FLT4, BST2, TEC, SUFU, PDE1B, MFGE8, CCDC146, SP1, MEFV, MTHFD2, PI4KA, ACAN, TXNRD1, EIF4A1, SACK1E, PLA2R1, NIFK, BRCC3, WBP1L, GNAO1, GAS7, RP1L1, SIRPB2, ANO8
Column: 13018_2024_4939_MOESM1_ESM.xlsx-Significant_genes_n_2736-Supplementary_Table_S3_DEGs_between_TC28a2_treated_with_hypertrophic_media_and_DMEM

Genes (241): ABCC1, VCAN, CHSY3, PYGB, PLXND1, USH1C, GALNT8, PFKFB3, SCARB1, GRIK3, MN1, TRPV4, MT1E, IRS1, ZBED1, FZD9, ALPK3, DUSP7, KAZALD1, SHISA3, SPARC, TIMP3, COL9A1, NFIX, C1QTNF8, PLA2G2A, HR, MXRA8, CRISPLD1, GALNT15, ARHGEF19, RASL12, P3H4, PRCD, PRPSAP1, THBS2, PLP2, BLM, CXXC5, SERPINF1, LOXL3, PYCARD, CD81, SLC38A3, DUSP14, P4HA2, C3, TLR4, CCDC3, EEF2K, COL3A1, AHNAK, ZNF503, CDO1, DUSP4, PAPPA, GBE1, NFASC, RASD1, PANX1, ATP10A, TSPYL2, FAM222A, FAM43B, PTK2B, SOBP, SPOCK1, PREX1, ST3GAL6, LAMB1, CIB2, ATOH8, CPAMD8, CLTCL1, DBP, IMPDH2, SLC6A6, NR1D1, TNFAIP2, COL10A1, COMP, SPON2, ARHGAP18, PTPRJ, PIM1, A4GALT, SEMA3B, GPX4, P3H1, MARVELD1, MTMR7, AKR1C1, COL11A1, LOXL2, NOTCH3, CILP, AKAP12, LIMCH1, C1QTNF1, ELN, MTSS2, PARD3, TIMP4, HNRNPA1, UNC13B, PIM3, FOS, MMP3, CYTL1, AZGP1, CYP4F22, KLF2, PCDHGC3, SPARCL1, LSP1, GPR153, MASP1, EXTL1, GALNT2, CD14, CLEC3A, ABTB2, SERPINA5, CHRDL2, COL2A1, SH3BP2, HSPA2, BOC, PDGFD, SNED1, OGFRL1, FNDC1, C17orf113, PHKA1, PTPRM, FBLN7, ZFP36L1, ITGA9, MEF2D, ACAN, ARL4D, CDON, SLC16A3, TMT1A, RASGEF1A, NID2, TUBB2B, SCUBE1, PDPN, GPSM1, NREP, MYOC, OSBPL5, ADCY7, RGS3, PITPNM1, PFKP, GPX3, NFE2L1, CCDC80, BHLHE41, PIP5K1C, SCNN1A, PHLPP1, RAPGEF3, TMCO6, TNFRSF11B, UNKL, CILP2, TNC, ENHO, MAFB, FIBIN, ANXA1, COL27A1, NKD1, TP53INP2, VIM, ZNF648, TLCD2, SMO, SYNPO, PTGS1, AKT1, CAMTA2, KCNK5, RSPO2, HAPLN3, ANGPTL2, ITIH5, PRMT2, FAXDC2, HSD11B2, VOPP1, SDC1, SCN1B, RHOC, BGN, TNFRSF1A, PKM, DEPP1, GOLIM4, BTG2, MLXIPL, ACOT11, KCNA6, RGS5, TBC1D4, KLF9, ITGA11, AOC2, TMC6, EMILIN3, COL15A1, RARG, PHOSPHO1, APLN, SMOC2, MYO10, IRF2BPL, COL14A1, ZNF385C, ANKH, FGFBP2, CHST3, COL11A2, PRELP, ANGPTL7, PCBP3, PIK3IP1, COL12A1, ENG, TMEM119, TRIM29, CYGB, FTH1, FAM43A, PLOD1, NUDT4, KCND3, SAC3D1
Column: 13018_2024_4939_MOESM1_ESM.xlsx-Significant_genes_n_247-Supplemental_Table_S4_Genes_significantly_DE_after_T3_treatment_of_osteochondral_explants; 13018_2024_4939_MOESM1_ESM.xlsx-Significant_genes_n_247-Unnamed_1

Paper: PMC11270794 (part 2 of 2)
